Paper: PMC7537618
Gene lists read by software from the paper's tables and supplementary files (Rummagene). Names were converted to human gene symbols, whatever the organism studied; row order is not kept.

Column: peerj-08-9614-s002.xlsx-Common_genes_side_by_side-Unnamed_0
Caption: of interest that have been shown to respond to both ATR and EE2 exposure (**File S1**)  Comparative Meta-analysis spreadsheet.This spreadsheet shows the gene interactions found in the literature from ATR or EE2 exposure, those gene interactions found only in fish, and those interactions combined with the differential expression data from the current study. The comparison of gene interactions in fish that were common between the literature and significantly differentially expressed genes in the current study were used to narrow the list of “genes of interest”  Click here for additional data file
Genes (91): ABCC4, ACBD7, ACO1, ACTR8, ADIPOR2, AGO4, AGPAT5, AIFM1, AMDHD2, AMY2A, AR, ATG4B, ATIC, CAD, CAT, CCS, CD99L2, CDC14B, CDYL, CFL1, CTU2, CYP17A1, DDX4, DHCR7, DIO2, DIPK1C, DIS3, DMRT1, DPYSL3, DTX3, DYNC1H1, EMC2, EPG5, ERCC2, ETS2, FGG, FLT4, G6PD, GAPDH, GINS1, GNAI1, GNG3, GTF2H3, HIP1, HMGCS1, HSD11B2, HSPA8, ID1, JMJD6, KIFC3, LDHA, LMNB1, LPL, MAK16, MRPL22, MSMO1, MTFR1, MYCBP2, NAALAD2, NCBP2, NELFCD, NR3C1, NUFIP1, NVL, OSBPL7, PHKA2, PLCXD1, PRSS16, RPL35, RPL36, RPL6, RSPH9, RSPRY1, SDAD1, SESN2, SFPQ, SP1, STAR, SUCLG1, SUCLG2, SYNM, TBX1, TENM3, TNC, TPM3, TRMT44, TSTD1, TTLL11, UBE2A, VIPAS39, WWC3

Column: peerj-08-9614-s002.xlsx-Common_genes_side_by_side-Unnamed_1
Genes (138): ABCC4, ACBD7, ACO1, ACSL6, ACTR8, ADIPOR2, AGO4, AGPAT5, AIFM1, ALDH7A1, ALDOB, AMDHD2, AMY2A, APOA1, AR, ATG4B, ATIC, B2M, BMPR1B, CAD, CAMK2A, CAT, CBX1, CCS, CD99L2, CDC14B, CDYL, CFL1, CHRNE, CP, CTU2, CYP17A1, CYP19A1, CYP1A1, CYP1B1, DDX4, DHCR7, DIO2, DIPK1C, DIS3, DMRT1, DPYSL3, DTX3, DYNC1H1, EMC2, EPB41, EPG5, ERCC2, ETS2, FABP3, FAT1, FBP1, FCF1, FGB, FGG, FLT4, G6PD, GAPDH, GINS1, GNAI1, GNG3, GPC1, GSTO1, GTF2H3, H1-10, HBB, HIP1, HMGCS1, HSD11B2, HSD17B12, HSPA8, ID1, IGF2, JMJD6, KIFC3, KRT17, LAMB1, LDHA, LMAN2L, LMNB1, LPL, MAB21L1, MAK16, MBD1, MRPL22, MSMO1, MT-CO2, MTFR1, MYCBP2, NAALAD2, NCBP2, NDRG1, NELFCD, NR3C1, NUFIP1, NVL, OSBPL7, PAX7, PC, PDILT, PDLIM3, PHKA2, PLCXD1, PRSS16, PTGDS, PTPRN, RBPMS2, RPL35, RPL36, RPL6, RSPH3, RSPH9, RSPRY1, SDAD1, SERF2, SESN2, SFPQ, SLC3A2, SP1, STAR, SUCLG1, SUCLG2, SYNM, TBX1, TENM3, THRA, TNC, TPM3, TRMT44, TSTD1, TTLL11, UBE2A, UCP2, VIPAS39, WWC3, ZP1, ZP2, ZP3
